Paper: PMC6497090
Source: Rummagene, which extracts columns of genes from supplementary tables. Genes are given as human symbols even where the study used another organism, and not in the table's order.

Column: tvst-08-02-12_s02.xlsx-FINAL-AD-AR-XL-ONE-Unnamed_4
Caption: 568 probands, and these variants were located in 62 of the 126 targeted genes (**Supplementary Table S2**)  Click here for additional data file
Genes (61): CRX NHS IMPDH1 CYP1B1 RPGR NYX PRPF3 CEP290 EYS KIF11 GJA8 PAX6 USH2A BEST1 FBN1 UNC119 CRB1 TSPAN12 FRMD7 PROM1 NMNAT1 RP1 BMP4 MERTK ALMS1 CNGA3 KCNV2 CACNA1F FOXE3 OPA1 C1QTNF5 CERKL ABCA4 RHO RDH12 LCA5 GJA1 RS1 MFRP RB1 COL11A1 RPGRIP1 GPR143 GRM6 FZD4 CYP4V2 TRPM1 PDE6C OPA3 LRP5 PRPF31 SNRNP200 COL4A1 TOPORS MYOC IQCB1 NDP COL2A1 GUCY2D BBS2 RPE65

Column: tvst-08-02-12_s01.xlsx-Sheet1-Supplementary_Table_S1_Gene_list_of_the_next-generation_sequencing-based_ophthalmic_targeted_sequencing_panel
Caption: panel, that is, NGS-based OTSP, was designed to capture the exons of 126 genes (**Supplementary Table S1**)  Click here for additional data file
Genes (126): CRYBA1 CRX CRYBB2 FOXL2 PRSS56 NMNAT1 FZD4 COL2A1 ABCA4 COL11A1 TULP1 OPN1LW GUCA1A NHS CRYAA CACNA1F UNC119 PITX2 OPTN FRMD7 GRM6 KRT3 BEST1 MFN2 CLN3 RDH5 CNGB1 RDH12 HCCS RPGRIP1 PAX3 FYCO1 CEP290 CRYGC GJA8 COL4A5 CHST6 GJA1 FOXC1 PDE6B COL8A2 LRP5 PDE6C TGFBI NTF4 AIPL1 GUCA1B TUBB2B CNGA3 KRT12 PRPH2 CRYBB1 LAMA1 RS1 FBN1 KIF21A MYOC TRPM1 MAF LTBP2 USH2A MIP GDF6 EYS RP2 CYP1B1 PRPF3 IMPDH1 IQCB1 EPHA2 GNAT1 BFSP2 COL4A1 PDE6A BBS2 TSPAN12 GPR143 BMP4 GUCY2D CRB1 OPA3 GJA3 MAK KIF11 TOPORS RHO CRYBA4 RLBP1 PRPF31 CYP4V2 CFAP410 PIKFYVE FOXE3 CNGB3 PRPF8 EYA1 RPGR INPP5E SNRNP200 RP1 RB1 MERTK LRIT3 WDR36 KCNV2 NDP CRYAB LSS CHM CRYGD MFRP CERKL OPA1 NYX LCA5 SOX2 CRYBB3 ALMS1 NR2E3 SPATA7 TUBB3 PROM1 PHOX2A PAX6 SLC4A11 RPE65
